Paper: PMC3173723
Source: Rummagene, which extracts columns of genes from supplementary tables. Genes are given as human symbols even where the study used another organism, and not in the table's order.

Column: JOBES2011-989657.nxml--Gene
Caption: 55 were combined to determine if there was an effect of weight loss (time) (**Table 4**)  Relative transcript abundances of inflammatory and metabolic markers in subcutaneous adipose tissue before and after diet intervention for all subjectsTNF-αIL-6MCP-1CD68CD11bCD11cCD11dIL-1βIL-10IL-15FASUCP2
Genes (8): CCL2, IL10, IL15, IL1B, IL6, CD68, FAS, UCP2
